Paper: PMC8837547
Source: Rummagene, which extracts columns of genes from supplementary tables. Genes are given as human symbols even where the study used another organism, and not in the table's order.

Column: 41388_2021_Article_2136.nxml--The_18_genes_of_differential_expression_in_TNBC_sphere_cells
Caption: the enrichment of CSCs and the identification of relevant genes as potential therapeutic targets [**1**]  The genes of differential expression in TNBC and ovarian cancer sphere cellsFN1ADAMTS7TMC4GSTM2PPFIA4SCDSH2D3CSLC2A3SNCASQLESTARD4STC1SYTL2THEMIS2WFDC3
Genes (9): TERT MYPN CYP24A1 THBS1 IL7R GDF6 ADAMTS15 THBD ALDH1A3

Column: 41388_2021_Article_2136.nxml--Unnamed_1
Genes (16): CD14 EGR3 ACSS2 BST2 ANKRD33 FIBIN GOLGA4 CEP290 CXCR4 CTHRC1 AKAP9 ANKRD12 NDRG1 GPNMB ALDOC AKR1C2

Column: 41388_2021_Article_2136.nxml--Unnamed_2
Genes (13): PLAT IL1B MSMO1 PCSK9 HMGCS1 INSIG1 LEMD1 LIPG OLFML2B ALOX15B IDI1 MLPH THEMIS2

Column: 41388_2021_Article_2136.nxml--Unnamed_3
Genes (15): SH2D3C FN1 TMC4 GSTM2 STC1 SLC2A3 WFDC3 SYTL2 STARD4 PPFIA4 SQLE SNCA SCD THEMIS2 ADAMTS7
